Source: Rummagene, which extracts columns of genes from supplementary tables. Genes are given as human symbols even where the study used another organism, and not in the table's order.

Genes (95): ACOT2, AKR1C1, ALB, ALDH1B1, ALDH2, ALDH3A2, ALDOB, AMBP, AMDHD1, ANG, APOA1, APOC3, APOE, AQP9, ARG1, ASS1, AVPR1A, AXIN2, BLVRB, C3, CA3, CD300E, CDH1, CENPO, CES1, CES3, CFI, CRYL1, CSAD, CYP1A2, CYP27A1, CYP2A6, CYP2C19, CYP2D6, CYP2E1, CYP4A22, CYP7A1, DGAT2, FBP1, FITM1, FTCD, GLDC, GLUL, GNMT, HAL, HAMP, HOXB2, HPD, HPX, HSD11B1, HSD17B10, HSD17B13, HSD17B6, ID1, IGF1, ITIH3, KNG1, LECT2, LHPP, LY6E, MFSD2A, MGST1, MT1G, NOTUM, NPR2, OAT, OVGP1, PCK1, PCP4L1, PIGR, PLBD1, POR, PPARG, PRODH, RARRES1, RCAN2, RGN, SAA4, SDS, SDSL, SERPINA1, SERPINA12, SFXN1, SLC12A5, SLC13A3, SLC16A10, SLC1A2, SLC22A1, SLC22A3, TBX3, TF, TOX2, TSTD1, UROC1, VTN
Column: 41467_2018_6318_MOESM6_ESM.xlsx-Sheet1-Unnamed_13
Caption: zonated gene expression patterns identified in the mouse sinusoid (Supplementary Fig. 8, Supplementary Data **3**)  Supplementary Data 3

Genes (94): ACOT2, AKR1C1, ALB, ALDH1B1, ALDH2, ALDH3A2, ALDOB, AMBP, AMDHD1, ANG, APOA1, APOC3, APOE, AQP9, ARG1, ASS1, AVPR1A, AXIN2, BLVRB, C3, CA3, CD300E, CDH1, CENPO, CES1, CES3, CFI, CRYL1, CSAD, CYP1A2, CYP27A1, CYP2A6, CYP2C19, CYP2D6, CYP2E1, CYP4A22, CYP7A1, DGAT2, FBP1, FITM1, FTCD, GLDC, GLUL, GNMT, HAL, HAMP, HOXB2, HPD, HPX, HSD11B1, HSD17B10, HSD17B13, HSD17B6, IGF1, ITIH3, KNG1, LECT2, LHPP, LY6E, MFSD2A, MGST1, MT1G, NOTUM, NPR2, OAT, OVGP1, PCK1, PCP4L1, PIGR, PLBD1, POR, PPARG, PRODH, RARRES1, RCAN2, RGN, SAA4, SDS, SDSL, SERPINA1, SERPINA12, SFXN1, SLC12A5, SLC13A3, SLC16A10, SLC1A2, SLC22A1, SLC22A3, TBX3, TF, TOX2, TSTD1, UROC1, VTN
Column: 41467_2018_6318_MOESM6_ESM.xlsx-Sheet1-Unnamed_14
Caption: zonated gene expression patterns identified in the mouse sinusoid (Supplementary Fig. 8, Supplementary Data **3**)  Supplementary Data 3

Genes (43): ATAD2, BLM, BRIP1, CASP8AP2, CCNE2, CDC45, CDC6, CDCA7, CENPU, CHAF1B, CLSPN, DSCC1, DTL, E2F8, EXO1, FEN1, GINS2, GMNN, HELLS, MCM2, MCM4, MCM5, MCM6, MSH2, NASP, PCNA, POLA1, POLD3, PRIM1, RAD51, RAD51AP1, RFC2, RPA2, RRM1, RRM2, SLBP, TIPIN, TYMS, UBR7, UHRF1, UNG, USP1, WDR76
Column: 41467_2018_6318_MOESM10_ESM.csv--s_genes
Caption: expression of canonical marker genes for S and G2/M phases (Fig. 2e, Supplementary Data **7**)  Supplementary Data 7

Genes (54): ANLN, ANP32E, AURKA, AURKB, BIRC5, BUB1, CBX5, CCNB2, CDC20, CDC25C, CDCA2, CDCA3, CDCA8, CDK1, CENPA, CENPE, CENPF, CKAP2, CKAP2L, CKAP5, CKS1B, CKS2, CTCF, DLGAP5, ECT2, G2E3, GAS2L3, GTSE1, HJURP, HMGB2, HMMR, JPT1, KIF11, KIF20B, KIF23, KIF2C, LBR, MKI67, NCAPD2, NDC80, NEK2, NUF2, NUSAP1, PIMREG, PSRC1, RANGAP1, SMC4, TACC3, TMPO, TOP2A, TPX2, TTK, TUBB4B, UBE2C
Column: 41467_2018_6318_MOESM10_ESM.csv--g2m_genes
Caption: expression of canonical marker genes for S and G2/M phases (Fig. 2e, Supplementary Data **7**)  Supplementary Data 7

Genes (19): ABCC2, ADH1A, APOM, AQP9, BCHE, CTH, F10, G0S2, G6PC1, GHR, GOLT1A, GPD1, HAMP, HSD11B1, PON3, PROX1, RCAN1, TKFC, TTC36
Column: 41467_2018_6318_MOESM5_ESM.xlsx-All_20_Clusters_ranked_by_p-val-Cluster1
Caption: subjected to the systemic inflammation that accompanies brain death and are thus themselves mildly inflamed**2**  Supplementary Data 2

Genes (19): BTG1, CCL5, CD2, CD3D, CD3E, CD3G, CD52, CORO1A, CXCR4, GZMA, HCST, IL32, IL7R, JUNB, NCOR2, RPS3, S100A4, TMSB4X, ZFP36L2
Column: 41467_2018_6318_MOESM5_ESM.xlsx-All_20_Clusters_ranked_by_p-val-Cluster2
Caption: subjected to the systemic inflammation that accompanies brain death and are thus themselves mildly inflamed**2**  Supplementary Data 2

Genes (7): ALDH6A1, AR, BCHE, G6PC1, GHR, PLIN1, RCAN1
Column: 41467_2018_6318_MOESM5_ESM.xlsx-All_20_Clusters_ranked_by_p-val-Cluster3
Caption: subjected to the systemic inflammation that accompanies brain death and are thus themselves mildly inflamed**2**  Supplementary Data 2

Genes (25): AIF1, C1orf162, CD74, CFD, CLEC7A, COTL1, CSTA, CTSS, FCER1G, FCN1, HLA-DRA, LST1, LYZ, MNDA, MS4A6A, RNASE6, S100A11, S100A12, S100A4, S100A6, S100A8, S100A9, TMSB10, TYROBP, VCAN
Column: 41467_2018_6318_MOESM5_ESM.xlsx-All_20_Clusters_ranked_by_p-val-Cluster4
Caption: subjected to the systemic inflammation that accompanies brain death and are thus themselves mildly inflamed**2**  Supplementary Data 2

Genes (35): A2M, ACAT2, AGT, APOA2, ATF5, C3, CFHR1, CP, CRP, EBP, FABP1, FDFT1, FDPS, FGA, FGB, FGG, FGL1, GC, HMGCS1, IDI1, IFITM2, IFITM3, INSIG1, ITIH3, MSMO1, MT1H, MT2A, SAA2, SC5D, SCD, SERPINA1, SLPI, SPINK1, TM7SF2, TMEM97
Column: 41467_2018_6318_MOESM5_ESM.xlsx-All_20_Clusters_ranked_by_p-val-Cluster5
Caption: subjected to the systemic inflammation that accompanies brain death and are thus themselves mildly inflamed**2**  Supplementary Data 2

Genes (18): A1BG, ALB, ALDH1L1, AMBP, APOA1, APOB, APOC3, C1S, C3, CES1, F12, FGA, FGB, HPX, ITIH1, PLG, TF, VTN
Column: 41467_2018_6318_MOESM5_ESM.xlsx-All_20_Clusters_ranked_by_p-val-Cluster6
Caption: subjected to the systemic inflammation that accompanies brain death and are thus themselves mildly inflamed**2**  Supplementary Data 2

Genes (14): CPNE5, DERL3, FKBP11, HSP90B1, ISG20, ITM2C, JCHAIN, MZB1, PIM2, POU2AF1, SEC11C, SSR4, SUB1, TNFRSF17
Column: 41467_2018_6318_MOESM5_ESM.xlsx-All_20_Clusters_ranked_by_p-val-Cluster7
Caption: subjected to the systemic inflammation that accompanies brain death and are thus themselves mildly inflamed**2**  Supplementary Data 2

Genes (20): CCL3, CCL4, CD160, CD247, CD7, CMC1, FCER1G, GZMA, GZMK, HCST, IL2RB, KLRB1, KLRC1, KLRD1, KLRF1, NKG7, TMIGD2, TXK, XCL1, XCL2
Column: 41467_2018_6318_MOESM5_ESM.xlsx-All_20_Clusters_ranked_by_p-val-Cluster8
Caption: subjected to the systemic inflammation that accompanies brain death and are thus themselves mildly inflamed**2**  Supplementary Data 2

Genes (20): CCL4, CCL5, CD247, CD7, CST7, CTSW, FGFBP2, GNLY, GZMA, GZMB, GZMH, HCST, HLA-C, HOPX, KLRD1, KLRF1, NKG7, PRF1, SPON2, TMSB4X
Column: 41467_2018_6318_MOESM5_ESM.xlsx-All_20_Clusters_ranked_by_p-val-Cluster9
Caption: subjected to the systemic inflammation that accompanies brain death and are thus themselves mildly inflamed**2**  Supplementary Data 2

Genes (20): AIF1, AXL, C1QA, C1QB, C1QC, CD163, CD5L, CTSB, CTSS, FCGR3A, FOLR2, HLA-DRA, HMOX1, LIPA, MARCO, MS4A6A, MS4A7, MSR1, SLC40A1, VCAM1
Column: 41467_2018_6318_MOESM5_ESM.xlsx-All_20_Clusters_ranked_by_p-val-Cluster10
Caption: subjected to the systemic inflammation that accompanies brain death and are thus themselves mildly inflamed**2**  Supplementary Data 2

Genes (20): ADIRF, AQP1, C7, CAV1, CAVIN1, CD9, CLDN5, CLEC14A, GNG11, HSPG2, ID1, ID3, IGFBP7, IL33, MGP, SLCO2A1, SPARCL1, SRPX, TM4SF1, VWF
Column: 41467_2018_6318_MOESM5_ESM.xlsx-All_20_Clusters_ranked_by_p-val-Cluster11
Caption: subjected to the systemic inflammation that accompanies brain death and are thus themselves mildly inflamed**2**  Supplementary Data 2

Genes (19): ADGRL4, CCL14, CLDN5, CLEC1B, CLEC4G, CLEC4M, CRHBP, DNASE1L3, FCGR2B, FCN2, FCN3, GNG11, LIFR, NTN4, OIT3, RAMP3, SPARC, STAB1, STAB2
Column: 41467_2018_6318_MOESM5_ESM.xlsx-All_20_Clusters_ranked_by_p-val-Cluster12
Caption: subjected to the systemic inflammation that accompanies brain death and are thus themselves mildly inflamed**2**  Supplementary Data 2

Genes (20): C7, DNASE1L3, ENG, HSPG2, ID3, IGFBP7, INMT, LIFR, LTC4S, LYPD2, PRSS23, PTGDS, PTPRB, RAMP3, RNASE1, RSPO3, SRPX, TAGLN, TIMP3, VWF
Column: 41467_2018_6318_MOESM5_ESM.xlsx-All_20_Clusters_ranked_by_p-val-Cluster13
Caption: subjected to the systemic inflammation that accompanies brain death and are thus themselves mildly inflamed**2**  Supplementary Data 2

Genes (20): A2M, C3, CFB, CFHR1, CFHR3, CFHR4, CRP, CYP2A6, CYP2A7, CYP2B6, FGA, FGB, FGL1, HP, IGFBP2, ITIH4, LPA, MST1, SAA2, SERPINA1
Column: 41467_2018_6318_MOESM5_ESM.xlsx-All_20_Clusters_ranked_by_p-val-Cluster14
Caption: subjected to the systemic inflammation that accompanies brain death and are thus themselves mildly inflamed**2**  Supplementary Data 2

Genes (19): ADH1C, ADI1, ANGPTL3, COXFA4, CYB5A, DBI, EDF1, GAPDH, GNMT, GPX4, GSTA1, HINT1, HPD, HSPE1, PEBP1, PRDX6, PTGR1, RPL36AL, SOD1
Column: 41467_2018_6318_MOESM5_ESM.xlsx-All_20_Clusters_ranked_by_p-val-Cluster15
Caption: subjected to the systemic inflammation that accompanies brain death and are thus themselves mildly inflamed**2**  Supplementary Data 2

Genes (18): BANK1, BIRC3, CD22, CD37, CD52, CD74, CD79B, HLA-DPA1, HLA-DPB1, HLA-DQA1, HLA-DQB1, HLA-DRA, LTB, MS4A1, RPL18A, TCL1A, TNFRSF13C, VPREB3
Column: 41467_2018_6318_MOESM5_ESM.xlsx-All_20_Clusters_ranked_by_p-val-Cluster16
Caption: subjected to the systemic inflammation that accompanies brain death and are thus themselves mildly inflamed**2**  Supplementary Data 2

Genes (20): BICC1, CD24, CHST4, CLDN10, CLDN4, CXCL6, ELF3, EPCAM, FGFR2, FXYD2, KRT19, KRT7, LGALS4, PLPP2, S100A14, SFRP5, SLC5A1, SOX9, SPP1, TACSTD2
Column: 41467_2018_6318_MOESM5_ESM.xlsx-All_20_Clusters_ranked_by_p-val-Cluster17
Caption: subjected to the systemic inflammation that accompanies brain death and are thus themselves mildly inflamed**2**  Supplementary Data 2

Genes (20): ASPM, AURKB, BIRC5, CDK1, CDT1, CENPA, CENPF, CENPM, GTSE1, HMGB2, MKI67, NUSAP1, PCLAF, RACGAP1, STMN1, TOP2A, TPX2, TUBA1B, TYMS, UBE2C
Column: 41467_2018_6318_MOESM5_ESM.xlsx-All_20_Clusters_ranked_by_p-val-Cluster18
Caption: subjected to the systemic inflammation that accompanies brain death and are thus themselves mildly inflamed**2**  Supplementary Data 2

Genes (20): BLVRB, BNIP3L, BSG, CA2, FBXO7, FKBP8, GABARAPL2, GLRX5, GUK1, GYPC, HBA1, HBA2, HBB, HBD, PRDX2, RAD23A, SLC25A37, SLC25A39, UBB, YBX3
Column: 41467_2018_6318_MOESM5_ESM.xlsx-All_20_Clusters_ranked_by_p-val-Cluster19
Caption: subjected to the systemic inflammation that accompanies brain death and are thus themselves mildly inflamed**2**  Supplementary Data 2

Genes (20): ACTA2, ASPN, BGN, COL14A1, COL1A1, COL1A2, COL3A1, COL4A2, COL6A2, COLEC11, DCN, GGT5, IGFBP7, LUM, MYL9, NEXN, OLFML3, TAGLN, THBS2, TPM2
Column: 41467_2018_6318_MOESM5_ESM.xlsx-All_20_Clusters_ranked_by_p-val-Cluster20
Caption: subjected to the systemic inflammation that accompanies brain death and are thus themselves mildly inflamed**2**  Supplementary Data 2

Genes (18): APOC1, APOC3, CD3D, DCXR, FOSB, HBB, IL32, JUN, JUNB, MT1E, MT1G, MT1H, MT1X, MT2A, RPS26, SAA2, SERPINA1, SOD1
Column: 41467_2018_6318_MOESM5_ESM.xlsx-9_T-NK_cell_clusters-Cluster1_Initial_Cluster_2-_ab_T_cells
Caption: subjected to the systemic inflammation that accompanies brain death and are thus themselves mildly inflamed**2**  Supplementary Data 2

Genes (20): CD3D, CD3E, CD3G, CD52, EEF1B2, IL7R, LDHB, LTB, NACA, NCOR2, RACK1, RPL23, RPL4, RPLP0, RPS11, RPSA, S100A4, SH3BGRL3, TNFAIP3, TOMM7
Column: 41467_2018_6318_MOESM5_ESM.xlsx-9_T-NK_cell_clusters-Cluster2_Initial_Cluster_2-_ab_T_cells
Caption: subjected to the systemic inflammation that accompanies brain death and are thus themselves mildly inflamed**2**  Supplementary Data 2

Genes (18): CCL14, CD3D, CD3E, CD3G, CD8A, CD8B, CRHBP, FCN2, FCN3, HLA-DPB1, HLA-DQA2, HLA-DRB1, HLA-DRB5, IFNGR1, MAF, NBEAL1, NCOR2, TXNIP
Column: 41467_2018_6318_MOESM5_ESM.xlsx-9_T-NK_cell_clusters-Cluster3_Initial_Cluster_2-_ab_T_cells
Caption: subjected to the systemic inflammation that accompanies brain death and are thus themselves mildly inflamed**2**  Supplementary Data 2

Genes (20): AREG, CCL3, CD160, CD63, CD7, CEBPD, CMC1, DUSP1, FCER1G, FOS, GZMK, HSP90AA1, KLRC1, KLRD1, KLRF1, MT1G, TSC22D3, TYROBP, XCL1, XCL2
Column: 41467_2018_6318_MOESM5_ESM.xlsx-9_T-NK_cell_clusters-Cluster4_Initial_Cluster_8-_NK-like_cells
Caption: subjected to the systemic inflammation that accompanies brain death and are thus themselves mildly inflamed**2**  Supplementary Data 2

Genes (20): CYBA, FCER1G, FCGR3A, FGFBP2, GNLY, GZMB, HOPX, IGFBP7, KLF2, KLRF1, MT1G, NKG7, PLAC8, PRF1, PRSS23, PTGDS, S100B, SAA2, SPON2, TYROBP
Column: 41467_2018_6318_MOESM5_ESM.xlsx-9_T-NK_cell_clusters-Cluster5_Initial_Cluster_7-_gd_cells_1
Caption: subjected to the systemic inflammation that accompanies brain death and are thus themselves mildly inflamed**2**  Supplementary Data 2

Genes (19): CD160, CD7, CMC1, FCER1G, GSTP1, IFITM2, IL2RB, KLRB1, KLRC1, KLRF1, NKG7, RACK1, RPLP0, RPS11, RPSA, SRGN, TXK, TYROBP, XCL2
Column: 41467_2018_6318_MOESM5_ESM.xlsx-9_T-NK_cell_clusters-Cluster6_Initial_Cluster_8-_NK-like_cells
Caption: subjected to the systemic inflammation that accompanies brain death and are thus themselves mildly inflamed**2**  Supplementary Data 2

Genes (18): ADGRG1, CEP78, CLIC3, CX3CR1, EFHD2, FCER1G, FCGR3A, FGFBP2, GNLY, GZMB, HOPX, KLRD1, LAIR2, MYOM2, NKG7, PRF1, SPON2, TYROBP
Column: 41467_2018_6318_MOESM5_ESM.xlsx-9_T-NK_cell_clusters-Cluster7_Initial_Cluster_9-_gd_cells_1
Caption: subjected to the systemic inflammation that accompanies brain death and are thus themselves mildly inflamed**2**  Supplementary Data 2

Genes (20): ASPM, AURKB, BIRC5, CENPA, CENPF, CKS1B, H2AZ1, H4C3, HMGB2, HMGN2, MKI67, NUSAP1, PCLAF, STMN1, TOP2A, TUBA1B, TUBB, TYMS, UBE2C, ZWINT
Column: 41467_2018_6318_MOESM5_ESM.xlsx-9_T-NK_cell_clusters-Cluster8_Initial_Cluster_18-_gd_cells_2
Caption: subjected to the systemic inflammation that accompanies brain death and are thus themselves mildly inflamed**2**  Supplementary Data 2

Genes (19): CD160, CD7, CLIC3, CMC1, FCER1G, FGR, GSTP1, IFITM1, IL2RB, KLRD1, KLRF1, SRGN, SYK, SYNGR1, TMIGD2, TXK, TYROBP, XCL1, XCL2
Column: 41467_2018_6318_MOESM5_ESM.xlsx-9_T-NK_cell_clusters-Cluster9_Initial_Cluster_8-_NK-like_cells
Caption: subjected to the systemic inflammation that accompanies brain death and are thus themselves mildly inflamed**2**  Supplementary Data 2

Paper: PMC6197289
